Gene lists read by software from the paper's tables and supplementary files (Rummagene). Names were converted to human gene symbols, whatever the organism studied; row order is not kept.

Genes (5): SERPINA5, SERPINB1, SERPINB4, SERPINI1, SERPINI2
Column: v1.xml-Table_14_1-Closest_human_homologueb

Paper: PMC4374438
